Paper: PMC8172381 (part 2 of 2)
Gene lists read by software from the paper's tables and supplementary files (Rummagene). Names were converted to human gene symbols, whatever the organism studied; row order is not kept.

Column: 41586_2021_3519_MOESM5_ESM.xlsx-SupplTable29-Unnamed_1
Caption: and the common chimpanzee (Pan troglodytes) are among the most-recently diverged ape species (around **1**)  The file contains Supplementary Tables 1-57
Genes (868): GJD3 MLST8 B4GALNT4 RASSF7 ID1 METRNL SCRT1 TRIM47 CDK11A MISP3 PTPRCAP LEFTY2 ACHE C16orf86 SPPL2B PKD1 TNNT3 TSPAN4 GPT H2AC21 GTPBP3 TSC2 IL17C ADAP1 TMEM121 TLX3 SLC39A3 IRX5 NPIPB2 PRR36 HSFY1 RTP5 EFNA2 FAM53A GUCA1A ADM ZNF512B PFKL MATK IRX3 PRDM7 LDHD PNMA6E GPR108 ECEL1 H2AB1 FBXL16 COX19 ANKRD63 INF2 HOXD4 SPANXA2 IRF7 RHPN1 NDOR1 GSX1 UVSSA PPP2R3B IRF2BPL FKBP2 CEP170B PIEZO1 RNF126 CTSD TNFRSF12A CITED4 HEXD ARHGDIG IER5L CIMAP1B B3GNT9 LMF2 UTS2R FNDC11 ADGRB1 PCSK4 SOX18 ACTG1 MVD CTRB2 FGFR3 P2RX2 TOR4A TMEM203 TMEM175 DPYSL4 RASSF10 JUND TMEM191B CDY1 MRPL53 MOAP1 AURKAIP1 TMEM210 NAGS LY6L KCNT1 AQP12B CES4A ZNHIT2 EEF1A2 INTS1 C2CD4D SLC34A3 GCGR HSF1 CIRBP GPC1 MEGF6 OR4M1 FOXB2 ZNF764 LRRC14B SIX5 BRICD5 POM121L12 CDT1 CYSRT1 OTUB1 PLEKHN1 DOK7 HSFX1 ISYNA1 C1QL2 SP5 POU3F3 C17orf107 TBC1D10C LY6D NKX2-8 HMX3 HDAC10 DAZ3 CTDSP1 CILP2 C8G SLC12A7 PLXNB3 SLC26A1 MSLN LY6H KLK10 ATAD3A CRACR2B MAP2K7 CLDN23 PANO1 POLRMT BHLHE23 NEUROD2 CALML5 TNNI3 FOXC2 TBL3 PPDPF FAM50B KDM6B CASKIN1 TMSB4Y SSU72L2 PVALEF ARL6IP4 STUB1 BHLHA9 CDKN1C PLPPR3 HOXB8 OR4M2 CPNE7 CDHR5 RHOB NEUROG1 UTF1 CFAP410 TBX2 ASPSCR1 GADD45B DAZ1 WDR97 NKX6-2 FOXS1 GFUS CRIP2 EGR4 PRR22 PTGER1 CDH15 DUS1L B3GNT8 SPSB3 TLX2 SMIM32 NEURL2 SSU72L5 MRGPRG GADD45A BHLHA15 SBNO2 NUPR2 SIX6 MLNR ISG15 SYT8 PTBP1 LRRC14 C19orf73 HPDL GRINA ABCA2 THBD ELANE UCN NELFA KLF1 FAM43A ZNG1F HUS1B RNF225 GSC CCDC177 SLC25A22 CACNA1H MAPK15 CLEC11A TMEM240 SLC33A2 PANK4 ZNF503 OR11H6 SPRN IRX2 VPS28 PLEKHH3 ASCL2 LAMA5 TIMM13 SLC39A4 MROH6 PIP5K1C GET4 ZBTB12 AMN TRPM5 RNASE3 PIAS4 PRR33 PABPN1L GPX4 DAZ4 KRTAP10-9 HSPB6 FEV MAB21L4 NOTCH1 LMNTD2 AIRE CHRNA4 EPPK1 PRTN3 NLRP6 AVP TRADD ADRB1 ANAPC2 NACC2 GNA11 FOXJ1 NHERF2 ZNF598 IHH FAM240C LSM7 MDK MEX3B CAVIN3 HES6 FUT5 KRTAP10-12 PLXNB2 CENPVL1 KREMEN2 GABRD WFIKKN1 ENKD1 TNFRSF4 SCX ASGR1 AGPAT2 SPANXA1 PNMT FFAR1 TCIRG1 PHPT1 C14orf180 EMC6 GPR25 TNFRSF14 HSFX2 CD248 GNAT1 OR11H1 C19orf33 INS USH1G PTK6 GNB2 WDR24 INSM2 SSU72L6 GALNS CLUH GRIN3B OR4F5 TMEM134 CCDC154 BRSK2 STPG3 MICALL2 RPS6KA4 SSU72L3 MBLAC1 FBLL1 DGKQ ARHGAP45 TH SLC75A1 SRY ACAP3 CEBPD NOXA1 KISS1R MED16 MOB2 PRY2 SAP25 ARHGEF16 MUC5B SCT ARSA SLC16A11 KLHL17 MUC6 LTB CCDC185 DYNLT4 SCGB3A1 BSG SOCS1 HRAS LIME1 PGGHG LHX1 PITPNM1 NKX2-4 CCDC184 WDR18 RPRM TMEM184A ATP4B ERF LSP1 TMEM82 ELMO3 SCAMP4 MMP17 HES5 ZFP36 SOWAHA TRAF7 NME3 TPPP CITED2 ARHGDIA ACTL9 METTL26 UFSP1 CEND1 PTH2 PFN1 TEDC1 MXD4 ISL2 GATA5 PRSS56 ENTPD8 MRPS34 KLF2 ZNRF4 LENG9 PWWP2B VWA1 NPIPA1 HSPA1B NT5C PIDD1 VASN SCNN1D KNDC1 TMEM278 TMUB1 GPR6 OR11H2 LRRC45 PCOLCE TIGD3 ATOH1 H2AX MIB2 SLC35D3 C1orf159 SLX1A NKX2-1 CDK5R2 ZNG1B RPUSD1 CRIP1 KCNQ2 NOTUM GAMT HGS CBX8 PDIA2 FGFRL1 BAHCC1 LRFN4 CD7 CCDC85B FBXW5 RAX2 LRRC56 INPP5E CCDC78 SLX1B SFN RNF223 SSU72L1 LCN12 PPP1R26 ARC UBE2I RECQL4 CDY2B C1QTNF8 MCRIP2 PROB1 PRR35 SPTBN5 PLCH2 CCNO FBRSL1 ATF5 DNASE1L2 ADRA2C AMH PTF1A HSPA1A SYNGR3 EFNA3 ZDHHC8 COL6A2 CACTIN MORN1 PGAP6 ADAM8 COL18A1 ABHD17A NCLN BRAT1 DDIT4 SOX14 COL20A1 SLC19A1 CABP2 FZD9 HSD11B1L CENPX NTN3 C2CD4C DNAJC4 SCARF2 COL6A1 TP53I13 NOG THOP1 TNFRSF6B C8orf82 LMTK1 MMEL1 ADGRA1 MXRA8 BOP1 CNFN ACD FUT3 C2CD4B DVL1 FAM174C GPIHBP1 CCDC188 SOX3 CDY1B NEUROG3 FASN REEP4 SOX8 MIF CCDC166 CLIC3 ULK1 HELT DRD5 OXT CEBPE CPTP CGB5 CPSF1 CDC34 SSTR4 METRN FZD2 CRB3 KLHDC7B PRR23B PPP1R27 LCN15 MID1IP1 BAIAP3 DRD4 PKP3 TMEM259 IRF2BP1 FOXL2 EME2 GPS1 HOXC5 HCN2 SSTR5 LFNG PRY C19orf85 HELZ2 PTX4 YIPF2 ACTL10 TTYH3 ZNG1E SLC18A3 JAG2 FBXL8 KIF26A LKAAEAR1 SPATA2L NKX2-5 HMG20B IZUMO4 GGN ARID3A RHBDL1 MMP23B JUNB TSSC4 SPANXD PERM1 DND1 H2AB2 RNF208 ADAMTS7 CLDN9 WDR90 OLIG1 TEX54 DIPK1B GIPC3 KCNF1 COX6A2 GPSM1 IER2 NDUFAF3 RHOT2 BTBD17 SHH HSPA6 NOC4L RNF166 ENTPD2 MOS CTBP1 KRTAP10-1 RPRML NUBP2 NPDC1 GIGYF1 ADRM1 BARX1 GPR152 KRTAP10-2 TMDD1 SDF4 FBXL15 ZNF628 SAMD11 SLC16A3 EPS8L1 LYL1 H3C13 F2RL3 RNF224 TBX6 TTLL8 GAS2L1 TAS1R3 ATAD3B HBA1 MUC5AC SOX15 FOXA2 GP1BB TMEM129 GRIFIN OR11H12 KLC2 KRTAP10-5 ABHD16B PNPLA2 DPEP2NB PIGQ OPLAH CSNK1G2 DNLZ FZD8 GALK1 CKB CCDC200 ASPG IRX4 PEAK3 ANO8 CLCN7 TEKT4 RFNG INTS11 NYAP1 C1QTNF12 OR4F17 B3GALT6 TICAM1 CDY2A NEU4 CHTF18 SLC9A3 FNDC10 COMTD1 PTGDS IGFL1 ZC3H11B PCDH8 MAFA LCNL1 SLC2A4RG POLR2I PUSL1 ASPNAT EGR3 SLC2A6 NAT14 SMIM1 DDX28 AP5Z1 NPB TMEM191C BICDL2 EGFL7 ZFPM1 PKMYT1 CARD9 TP53TG3D APC2 NKX1-1 ERAS SECTM1 ZNG1A FUT7 TLCD1 NHLRC4 KLHL34 TRAPPC5 HES3 HSFY2 EPOR FOXF2 TPSG1 HGFAC FRAT1 EGR1 CTXN1 EPOP ANKRD65 SPEM2 RBBP8NL LYPD2 FZD10 H1-10 ZNF524 NKX2-2 DLX2 SPATC1L STK11 S1PR5 UCKL1 OR11H7 CBX4 GNG13 HOXD11 GLIS2 GSC2 MKNK2 PFN3 H3C15 SOX2 NDUFS7 GADD45G YDJC HMX2 H2AB3 NTHL1 ZC3H3 GPR150 HRH3 CBARP PANX2 LHX3 PIM3 LINGO3 MRPL23 ADAT3 SLC22A31 SPANXC ZNF768 NRBP2 TMEM250 EVA1B RGS11 NUDT14 FOXD4L3 HES4 FOXQ1 DDN CYBA LRRC26 CAPN15 PRM2 OAZ1 SLC52A2 C1QTNF5 UTY TRMT61A SIK1 PLEC TPSAB1 SLC4A11 SRMS CDK11B MAFK TMEM52 PTOV1 MAMDC4 TIMM44 PAXX DPP7 ERVK3-1 NAPRT DIO3 POU3F1 SLC49A3 RNH1 GSDMD NICOL1 HHEX DRAP1 FJX1 CORO1A TRIM52 GLTPD2 DUSP8 AMIGO3 PHLDA2 AP5B1 HBM IDUA DAZ2 AGRN CHPF GPX1 TPSD1 CLDN3 SAMD9 SPEGNB ICAM5 GZMM SSBP4 IFITM5 MRPL28 MYOD1 VGF ITPKA R3HDM4 SHISA8 SSU72L4 RGS9BP SAPCD2 MUC2 CYP2W1 DDAH2 TMEM88 CFAP46 EXD3 SRPK3 CENPVL3 AQP12A POLR2E HBQ1 TMC6 ANTKMT RAC3 FGF22 COL9A3 ACTL7B SLC25A10 BIRC7 RASD1 C19orf25 TTLL10 ZBTB7A AJM1 PRXL2B RANGRF MAPK12 LRWD1 HAGHL HBA2 IGFALS CLDND2 ALKBH7 CIAO3 RXFP3 SCRIB NDUFA11 TSSK6 OBP2A ELOA2 PRLH CFD MIOX TNNI2 FOXD3 RRS1 TGFBR3L TP53TG3 MTA1 UNCX TMEM190 NSMF TNFRSF18 LYPD8 MIDN AKT1 TELO2 SPANXB1

Column: 41586_2021_3519_MOESM5_ESM.xlsx-SupplTable30-Unnamed_1
Caption: and the common chimpanzee (Pan troglodytes) are among the most-recently diverged ape species (around **1**)  The file contains Supplementary Tables 1-57
Genes (841): PKD1 COX19 GCGR FKBP2 NKX1-1 PUSL1 LRFN4 ADGRA1 LRRC45 PIDD1 CPSF1 NEU4 RASD1 FASN PLXNB2 NKX2-1 CALML5 BHLHA9 SPRN GRINA FOXD4L3 NSMF TPSG1 B3GNT9 DIPK1B ISYNA1 TPSAB1 FZD2 KRTAP10-2 CCDC188 PTX4 ANKRD63 FGFR3 SP5 SLX1A TMEM278 PCSK4 SLC26A1 FGF22 PERM1 SLC25A22 HBM ATAD3B JUND HRAS PLXNB3 ZC3H3 EMC6 SSBP4 NUBP2 GLTPD2 ZNG1A PIM3 YIPF2 ACTG1 COL6A1 KIF26A H2AC21 NELFA BRICD5 GAS2L1 GPC1 UTY SLC16A11 EPOP BHLHA15 UVSSA SLC35D3 SIK1 RNF225 LY6D HCN2 GPX1 TMEM129 SAMD9 ENTPD2 TNNI2 CLEC11A DNAJC4 ASPSCR1 NICOL1 RHOB DUS1L OXT EFNA2 C17orf107 BSG BHLHE23 FJX1 LFNG TNFRSF18 PNPLA2 ELANE ADGRB1 HELT TIMM13 SOX18 EGR1 ATAD3A SYT8 GPS1 TPSD1 SAMD11 MLST8 DAZ4 HSPA6 ISG15 VWA1 NKX2-4 MOB2 CDK11A GSDMD GATA5 MXD4 TEX54 HGFAC ANKRD65 RPUSD1 CYP2W1 EGFL7 SPANXD HMG20B ANO8 ERF GET4 ATP4B CCDC184 SBNO2 PLPPR3 POLRMT GJD3 SPPL2B TSPAN4 GPSM1 VPS28 COL18A1 C19orf73 BRAT1 COL20A1 EME2 ZNG1E FEV ARHGAP45 CLIC3 PLCH2 NPIPB2 TRAF7 BOP1 NDUFS7 GSX1 PRTN3 NPB FAM53A PFKL SSTR5 PPP1R27 ALKBH7 PTGDS B3GNT8 RNASE3 FAM43A KRTAP10-1 CORO1A INTS1 CDY1B RPRML DIO3 ARHGEF16 C1QTNF5 OR11H1 RNH1 WDR97 GRIN3B ENTPD8 MYOD1 TP53I13 CCDC185 NOC4L FBRSL1 EPPK1 GABRD KCNT1 TIGD3 PPDPF GSC2 TMEM191B REEP4 FBXL16 KLK10 GNAT1 CLDN3 MVD CEND1 TTLL8 ANAPC2 FBXW5 R3HDM4 TSSC4 PRM2 HSFY1 PWWP2B AQP12B PIEZO1 RHPN1 TSC2 MORN1 NACC2 KDM6B FUT7 ADAP1 WDR90 POM121L12 CENPVL3 GIPC3 PFN1 FOXC2 AGPAT2 SLC2A6 JAG2 METRN LY6L CYBA KLF1 TOR4A NUPR2 MEGF6 FOXJ1 RAC3 BICDL2 GRIFIN TNNT3 PGAP6 ADRB1 PEAK3 DRD4 PITPNM1 MID1IP1 SPATA2L KRTAP10-9 CKB PHLDA2 CRACR2B C1QTNF12 KLF2 KLHL17 B4GALNT4 NME3 MRPL23 NAPRT DRD5 CRIP1 SPATC1L SSTR4 GPR150 ACTL9 HSPA1B PANX2 SCGB3A1 ECEL1 POLR2E ZNF768 PGGHG RXFP3 C2CD4C PABPN1L SAPCD2 SSU72L3 ANTKMT LYPD2 POU3F1 IRX2 RGS11 CYSRT1 RNF126 SSU72L2 GADD45A CACTIN ZBTB12 GPR25 MXRA8 CACNA1H PTK6 CDK5R2 EXD3 ADAM8 MOS ZNRF4 HOXB8 ATF5 CAVIN3 TMDD1 TBL3 LEFTY2 ACD CFAP410 C19orf85 ASPG DLX2 HELZ2 TEDC1 CDC34 SSU72L4 ZNG1F PKP3 NDUFAF3 PRDM7 WDR18 CEBPE AGRN PANK4 IGFL1 SLC4A11 ARID3A MIB2 ARSA FNDC10 UCN ASGR1 LRWD1 HES4 INPP5E PTH2 CDT1 C8G ARHGDIG CDKN1C CABP2 SLC34A3 CITED2 PIP5K1C DDIT4 NOTUM TMEM250 TSSK6 ADAT3 HSPB6 FOXB2 CLDND2 SCARF2 H3C15 CLDN9 TRAPPC5 DRAP1 TICAM1 STK11 TMEM184A PIGQ OBP2A CDHR5 C1orf159 FFAR1 FOXL2 CTDSP1 RBBP8NL P2RX2 CD248 MBLAC1 LENG9 HBQ1 FOXQ1 FZD8 C14orf180 HSFY2 YDJC OR11H6 ACAP3 DAZ3 HOXC5 RHBDL1 SDF4 BTBD17 TMEM240 OTUB1 LYL1 PFN3 ZNHIT2 KREMEN2 HHEX F2RL3 S1PR5 FZD9 CDY1 B3GALT6 MIDN DUSP8 EPS8L1 ZNF598 SLC19A1 OAZ1 HEXD PTBP1 PLEKHH3 DAZ2 ZFPM1 SCRIB SRY DNLZ CLCN7 SOX8 TTLL10 OPLAH LCNL1 FNDC11 SLC49A3 FOXD3 GPR152 NHLRC4 TBX2 AMN MSLN PRY2 TRADD GNA11 PDIA2 THBD RGS9BP CSNK1G2 IZUMO4 ZNF628 SPEM2 LMTK1 UTF1 VASN RNF224 FAM174C H2AB1 C1QL2 ZNF764 CAPN15 KRTAP10-5 KNDC1 NDUFA11 C19orf25 SLC75A1 FBLL1 ID1 CCDC85B PROB1 SPANXA1 DNASE1L2 COL6A2 PTPRCAP TMEM210 HOXD11 BARX1 ADRA2C TAS1R3 UTS2R NEUROD2 SPEGNB SMIM32 FBXL15 FRAT1 PANO1 THOP1 NDOR1 PRR33 CBX4 ELOA2 SIX5 CLUH SYNGR3 KLHL34 GPR6 POU3F3 IRX4 ASCL2 HAGHL TGFBR3L NLRP6 GGN RANGRF FBXL8 MDK SLC25A10 TMEM175 APC2 HSF1 ARC CTSD BAHCC1 HES5 RAX2 TLX2 PNMA6E FZD10 PRXL2B TNFRSF4 IDUA PRR36 ASPNAT EGR3 ACHE UCKL1 SCT TMUB1 CPTP DDX28 METRNL GSC LIME1 LAMA5 SRMS ATOH1 STUB1 CRB3 GADD45B GNG13 MROH6 IER2 TMEM52 CCDC177 LRRC56 SPSB3 FUT3 PRR35 TMC6 LHX1 TLCD1 DND1 MOAP1 CASKIN1 CDY2B MMP17 DPEP2NB LCN15 NTHL1 SOCS1 KRTAP10-12 VGF SLC22A31 EVA1B C16orf86 UNCX DPP7 IRF2BPL LRRC26 LINGO3 PRLH GFUS AMIGO3 TMEM259 DPYSL4 ACTL10 LMF2 SLC39A4 TIMM44 SLC2A4RG MUC5AC ISL2 HES3 MAPK15 SECTM1 H2AX CNFN IER5L FOXF2 LSP1 MICALL2 SHISA8 PTGER1 LYPD8 H2AB3 CIAO3 ACTL7B ZDHHC8 PLEKHN1 MAB21L4 MAFK RRS1 NHERF2 CIRBP RPS6KA4 LTB OR11H7 HBA1 SLC33A2 MIOX GPIHBP1 CFD ICAM5 HSPA1A SOWAHA C2CD4B HMX3 HMX2 TMEM82 COL9A3 CARD9 RASSF10 CILP2 TTYH3 CLDN23 CDH15 NPDC1 METTL26 CTXN1 HSD11B1L FAM240C CD7 DAZ1 PNMT LRRC14B NTN3 KLC2 CHPF TRMT61A MLNR FOXS1 JUNB BIRC7 TMEM121 TNFRSF6B TMEM191C IRX3 MISP3 TMEM190 GALNS SLC16A3 CPNE7 SSU72L6 TMEM88 KLHDC7B ULK1 SHH SOX15 WFIKKN1 RNF208 IL17C ARL6IP4 C8orf82 TBX6 CTBP1 DDN SOX3 STPG3 MED16 NYAP1 SLC39A3 MUC2 CFAP46 SOX2 ERVK3-1 BAIAP3 EPOR OR11H2 TPPP CCNO GPR108 AQP12A HRH3 CITED4 SCNN1D PTF1A TMEM134 ARHGDIA DYNLT4 SCAMP4 OLIG1 HOXD4 PLEC RFNG ZC3H11B RTP5 ZNF524 MUC5B AURKAIP1 AMH MAPK12 AJM1 DOK7 SLC18A3 ADM NT5C SSU72L1 LY6H CBARP FGFRL1 IRF2BP1 NEUROG1 CEP170B CHRNA4 NCLN PVALEF TRPM5 HBA2 CENPX ELMO3 NEURL2 NKX2-2 INSM2 INTS11 UBE2I CBX8 MMEL1 OR4M1 SLC12A7 SMIM1 MIF KISS1R CIMAP1B GAMT TLX3 ABCA2 NEUROG3 MATK C1QTNF8 ITPKA ZNF512B GUCA1A AP5B1 CENPVL1 EGR4 INS CTRB2 MRPL28 LDHD RNF166 GLIS2 ZFP36 OR11H12 SSU72L5 RPRM MMP23B C19orf33 RHOT2 DGKQ KCNQ2 HDAC10 CRIP2 NAT14 PRR22 UFSP1 KCNF1 HPDL IFITM5 CCDC154 RASSF7 HUS1B GTPBP3 H2AB2 MUC6 CDK11B PIAS4 FOXA2 PCOLCE CEBPD GALK1 COX6A2 NAGS NKX2-5 TNFRSF14 AP5Z1 BRSK2 LRRC14 SCRT1 EFNA3 NOG LSM7 SLX1B SOX14 INF2 POLR2I GPX4 RNF223 ENKD1 IRF7 PKMYT1 ADRM1 NPIPA1 TH IRX5 NRBP2 MEX3B CCDC78 PRR23B USH1G TMSB4Y NOXA1 GPT MRGPRG MCRIP2 MAFA H3C13 SAP25 TNFRSF12A GP1BB COMTD1 NKX6-2 DDAH2 CGB5 OR4M2 PTOV1 MRPS34 IGFALS PCDH8 EEF1A2 ZNF503 HES6 NKX2-8 H1-10 PRY MAMDC4 SLC9A3 ABHD16B LMNTD2 TCIRG1 SLC52A2 IHH FUT5 NOTCH1 RECQL4 GIGYF1 SCX CDY2A AIRE ZNG1B TELO2 ABHD17A HGS TNNI3 PHPT1 SIX6 MAP2K7 DVL1 LCN12 TRIM47 GADD45G CHTF18 C2CD4D CCDC166 PRSS56 MTA1 AVP MKNK2 GNB2 ZBTB7A LKAAEAR1 LHX3 AKT1 WDR24

Column: 41586_2021_3519_MOESM5_ESM.xlsx-SupplTable31-Unnamed_8
Caption: and the common chimpanzee (Pan troglodytes) are among the most-recently diverged ape species (around **1**)  The file contains Supplementary Tables 1-57
Genes (11): SAGE1 DMRTC1B DEFB104A FAM156B ZNF479 EIF4A3 RAB6D TRIM43 TEKT4 SPDYE3 FAM90A1

Column: 41586_2021_3519_MOESM5_ESM.xlsx-SupplTable47-Unnamed_6
Caption: and the common chimpanzee (Pan troglodytes) are among the most-recently diverged ape species (around **1**)  The file contains Supplementary Tables 1-57
Genes (5): SLC22A24 MUC4 SAMD9 ADAR LYPD8

Column: 41586_2021_3519_MOESM5_ESM.xlsx-SupplTable56-Unnamed_5
Caption: and the common chimpanzee (Pan troglodytes) are among the most-recently diverged ape species (around **1**)  The file contains Supplementary Tables 1-57
Genes (1247): RASGRF1 CCDC13 PLD5 ARHGEF4 CSMD1 OR5B17 ILDR2 FAM227A SLC9A3 TTYH2 NPTXR SOCS1 ADAMTSL4 ZNF669 IGFL3 SP100 KRT40 SLC38A6 COL27A1 FERMT1 FAM149A MGAM2 NWD2 MFGE8 PHF14 TTN KRT6B CEP170B ADCK2 MYOM3 SAXO4 SORL1 SEC23A KRT84 NTSR2 IRX6 PDIA2 CSF2RB HGS PPP2R5C PDE4D CDHR3 SYVN1 BRIX1 ABTB3 AQP6 FAM53A PSME4 CYLD CERK TBPL2 DYTN MIPOL1 TMPRSS15 KIF9 IRAK3 VANGL1 FOCAD APOH TRIML1 MYO18A AVIL CFAP221 RAB17 CRAMP1 HLA-DRA TCP11 MEX3B MAT1A LOC400499 MEF2A PLA2G4C FAT3 SYPL1 CCDC88C PLSCR2 INPP5D SVEP1 PLA2G6 MARCO EIPR1 SDK1 ROBO1 LINC02210-CRHR1 SLC39A2 MLLT10 AREG MYH2 ANKRD2 ANKRD26 UNC5B FIRRM CRTC2 SECTM1 FBXO6 ASPA STK17A SERPINA5 FBN3 DGAT2L6 FAM81A PDE9A MUC13 HGF LHFPL7 SIPA1L2 NEBL PLSCR1 ELF3 SNX8 PLOD1 PIGG HUNK PIF1 RAB12 KIT ERN1 PLEKHG7 MYBPC1 MAGEC3 NOSTRIN CCDC150 MS4A7 HLA-B SLC9A5 PDCD11 SGMS2 RAB5C ORM2 SLC37A3 LOXL4 DISP3 DOCK7 ALOX12B QSOX1 DNAH8 CDH13 ADAMTS12 MUL1 NME8 CACNA1A HSPG2 MEGF6 PFKFB3 POTEA NBAS SERPINA9 NDC80 DAAM1 FAM117B IQSEC1 FSTL5 SMG9 SLC7A11 CST8 FARS2 FBXO10 PRPF18 CD300LG ZNF248 ILDR1 RINT1 PNLIPRP3 URB1 AFF3 MED28 PTPRN DMBT1 CD59 SEC16A PWP2 WIF1 COLEC11 ABLIM2 IGF1R ZFYVE26 PIM1 ZNF439 MCM10 SLC16A4 ZNF860 PIGR GBP3 NPBWR1 LIG1 ITGB4 MIOS FIBCD1 ATM MATN2 BTNL2 PLEKHH1 ALDH1L1 FECH MCOLN2 LZTS1 OGDHL PLB1 TMEM200C KCNA2 EXOSC10 ALKBH8 HNF1A FBLN2 GPR149 TRIM45 FHAD1 LYG2 RTP4 FAM177B SDCCAG8 CNTN1 DCST2 PKD1L1 CFAP47 ULK4 PTPN14 ZBBX OGFOD3 DRC4 ARL14EPL SLC25A45 GNB1L TDRD9 BRPF3 WDR35 SPINK5 ESYT3 MASP1 CSTB ARHGAP39 RHPN1 MYC ITIH3 MYBPC3 B4GALNT2 SPMIP2 MACROH2A2 EPS8 VWA8 BLTP1 TRHDE ASCC2 NRXN2 PLAG1 NFRKB TSNAX ZNF780A FAT1 CCR2 VPS13A ATG10 SPG7 VWF PIEZO2 MUC19 FGFR2 SNTN SEMA5B VAV2 AACS ATF3 VWA5A ARPP21 REST HHLA2 TSFM WNK1 ATAT1 ANKRD33B A2ML1 TOPBP1 TTBK2 TEKTL1 ATP6V0A4 RFTN1 PRKCQ EFR3A NFKBIA ATP6V1B1 ZCCHC17 GART LILRB4 SARS2 SQSTM1 TEX53 HES1 TRIM28 CEP192 TDRD12 SUSD5 TNFRSF11A FBXO24 RNF144A TSPAN17 ADGRG1 SLC6A19 DNER FAM107B CAD COL22A1 TRIM9 JHY KATNAL1 OTUB2 NELL1 ARMH4 ORMDL1 CMBL BPIFB4 TBXA2R USP13 RIMS3 RHBDF2 ECT2L SERPINB11 VPS13B ADCY7 CORO2A KDM8 DNM2 KIF6 SYNJ2 HAUS5 SLC43A1 PLEKHG4B COL5A3 URAD MCIDAS SH3GLB2 GPR152 RHO MACF1 SYNE2 KLC2 ATR CAPN1 PKD1L2 MECR SPATA1 OPN1MW LONRF3 NTAQ1 CAPN13 CYBC1 ARRB1 PTBP3 C3 NNT ST8SIA6 POU2F3 SERINC3 SLC2A11 SLC27A5 MED30 OR1D2 PREP COL4A3 PMS1 TMC6 PSD2 MAGI2 CRTC1 ACAD10 IL22RA1 LTV1 ARHGAP22 CCDC63 LY86 COL1A2 ANKMY1 DYNC2H1 MRPL12 ZIM3 TBCD FYN METTL22 ANKFY1 MEGF8 IQCE GLP2R KPRP XRCC4 PRKDC AXIN1 NKX2-6 KLHL5 AGL SLC3A2 AKAP6 NBR1 TBL2 FPR1 RGS7 AFM CHD1 DGKG CRISPLD2 WDFY4 RLBP1 IRF2BP2 GLMN IQCH TG CACNA1C SLC66A3 OR10G2 NID1 GALNTL5 PCLO OR5AL1 QSOX2 KRT10 RNF169 DNAAF11 OR6M1 DOCK1 LIPH LYSMD4 CD109 TEX10 TGFBR1 BFSP2 SLTM SLA2 CCDC88B PRKN FGFR1 SERINC2 MYH14 POLQ CYP11B2 MYLK PRUNE2 GNA14 CPNE4 KRTAP12-2 FSTL4 HHLA1 ZC3H3 MRC2 ZNF534 SGCA KLHL8 HOGA1 GALE CCDC172 CYP2J2 CASP14 MYCT1 ATP2B4 ZNF621 DDX41 DLD DNMT1 SMYD1 RILP IGSF9 B4GALNT3 MDFI NLGN4X PLEKHH2 LPIN1 GALNT14 NLRP13 CYP26B1 PREX2 ALOX5AP CRTAC1 CDH23 PDE6A CPLANE1 HLA-DPB1 RNASE11 ALDH9A1 MAPKAPK2 PARP4 CD79A KDM1B GALNTL6 NQO2 ANK1 CREB3L1 CENPE ATP12A PGPEP1L H2AC11 BORCS8-MEF2B SRRT GM2A KIF7 PCNT ADGRD1 MAF1 TAAR1 FLT4 CIMIP6 DYNC2I2 TBC1D9 PAQR6 SLCO2B1 TRMT11 LRRK2 TNR TAAR8 IRF4 GTF2IRD2B EXOC3L1 AKR7A3 MC2R ZFP28 FKBP10 PTPRM FAAP24 PRKAR1B TARS3 CAPS ARMC3 MDM4 CAGE1 ACAN LRP11 CTDSPL2 CLDN9 SLC27A1 TRPA1 TTC12 TBC1D32 IL40 DNAJC6 TK2 PHLDB3 PALMD EPHB4 CABCOCO1 CFAP99 SLAMF7 CORO7 ADAMTS1 ATP6V1G1 OR5D14 PAK2 PTAFR PRSS50 OLFM1 STPG1 COG7 RPAP2 SIGLEC9 EXD2 EPHA6 HTR2A KIAA1210 C10orf105 ALS2 WDR53 ASIC5 CACNA1I SEC31A SLC12A3 LGI2 OPN1MW2 TXNDC5 PLD1 POLG OR10V1 UTP23 VPS28 MEIOSIN GRID2IP WARS2 LRP10 ZNF195 OAS1 NAALADL2 WNT7A IL12B VNN2 EIF4G1 EMP1 SHROOM1 HSD3B1 ZNF227 SRRD KIRREL3 GRK5 TACC2 CFAP410 HEATR5B RCAN1 NOTCH1 CD82 FGFR4 HECW1 SNX6 DGKA SERPINB9 TCAF2 ANXA4 HTRA1 ITK DDX5 CLUH SIAE TMCC3 MPDZ BMP1 ANGPTL4 SOHLH2 LRRC63 CAPN11 SLC1A7 AASS SLC26A1 AATF NDFIP2 DNAAF1 RALGAPA2 CCL23 MPO CFAP100 FCRL5 ADCY3 SRGAP2 CD58 MAP3K13 SNED1 IGSF11 DPP7 ACKR5 PEAR1 RASGRF2 HABP4 SSH1 LILRB3 TTC28 CCDC33 CTNNA2 PTPRB ECPAS PIGN FZR1 YY1AP1 PLAU TIAM1 FYB2 CHIT1 OR14A16 EFHB PRPSAP1 ADAM7 VPS16 NRAP H2AC17 SLC17A3 AP1M2 CCDC177 PGLYRP1 APOBEC3G TMPRSS5 MLPH ANKEF1 TMEM131L IGSF22 ERAP1 TRAF2 PLXDC1 UNC13C TRIM65 KMT2D ANO4 AP1B1 CENPI RIPOR3 VKORC1 CNR1 ABCG8 PIGO CRNN C10orf88 TXLNA SH3GL3 GREB1 HEG1 PASD1 ANO3 ZNF365 CCDC82 CD320 PDZRN4 TMEM60 APLP2 FLNC CACNA2D4 SEMA7A MECOM BTBD16 TBX19 TRIM17 BEAN1 C4orf50 OPN1MW3 ANKS4B GAPDHS ZNF799 PPP1R9B PCOLCE2 PCSK6 ADCK1 SLC5A9 CNST FAM194C VSNL1 TONSL SLC36A3 DMTF1 LEF1 TTLL4 MRC1 NUDT19 PRSS55 ZAN BRD10 CYP4B1 RNF216 LTF NOTCH3 NDNF CCDC169-SOHLH2 DNAI1 ACOX2 C6 ADGRV1 CEP128 TRABD2A SLC36A1 ABR NOD1 TENM4 ZER1 POLR3A WHRN DCT ACAT2 FOXL1 TEP1 POLR2A AGBL1 PLD4 AIRE OR1L3 TGM1 KIF19 F13A1 MLYCD TBX22 NPC1L1 TNIK FMO2 ISM2 NAAA MARVELD3 MRPL4 ALDH8A1 GSR TNFRSF13B SLC35F4 TMEM222 TNFRSF19 EP400 SIM2 LTK GRIK2 CD79B UCMA LAMP3 NALCN CDC42BPB HAL LRP8 EPB41L4A JAK1 TMEM38B PITPNM1 KLRF1 ITGA11 SALL2 FASN AKNA PANX3 GRB7 FAT2 C20orf96 MMS22L CROCC2 FCRL3 ZNF780B DNAH1 GTF3A EIF3K PEX14 GPD1L GRIP2 TMC3 APP SVIL USP30 CDC42EP1 CD2AP LOXHD1 DNAJB2 IARS2 DOCK2 CLEC1B UNC5D KIF12 SLIT2 KLF2 RPS6KA2 GTPBP3 SLC25A23 NOS3 RXFP2 PCM1 RBP3 SLC13A3 MAML3 FHOD3 KRT39 ASPG PABIR3 CERCAM ADAMTS13 TXNRD3 UNC79 TRIML2 PLXNA3 NACC2 MX2 INPP5E TMEM174 QRFPR SRR TXNDC8 ECHDC3 UROS CATSPERG PRMT1 OBSCN SIRPB1 ARL2 CCDC51 EIF3A EGFR EPB42 SYNGAP1 FSHR DYNC1H1 RNMT SH3TC2 CTDSP2 NR2E3 TGM6 METAP1 NLN HDC HYAL4 MMP8 AP2A2 CIZ1 CNGB1 IL1A ACTL6A C6orf52 PFKP TMPRSS4 ADAMTS18 COA3 GARRE1 KNSTRN MAN2A2 SYNE1 ICOS SLC38A3 TMEM247 BCL6 CEACAM1 LFNG SIGLEC1 GMPPA CFAP57 OR2W3 ODAD1 IGSF5 MUC5B TREM1 PTPRQ SCGB1D2 LDB3 IL16 CASQ2 ALPK1 FNBP1 AKR1B10 SLC15A1 GUCY1A2 NT5DC3 SALL4 UVSSA OPTC PCDHB16 ZNF300 CPA3 DYSF PNPLA1 THSD7B WTAP CCDC154 SEMA5A ADAMTSL2 TSPOAP1 SELP TMPRSS7 FRAS1 TSPYL2 MSI1 PROC SLC19A3 KCP TRAPPC11 CGNL1 CRYZ SLC45A3 SLC6A11 DSC3 BSN PDE4B ARHGAP29 NPNT PYGB TRIO CAPN5 SEMA6D MBOAT4 ETV6 ZNF732 GFPT2 MRPL15 ZNF395 ARAP3 ZNF695 FGFRL1 DNAH17 BOC PRSS54 CACNA1E CYP2W1 FMO1 IGLL5 TRPM8 SLC22A14 SGK1 FLNB LRP1B ROBO2 ADAMTS9 TTC39A ABCC10 ADAMTS16 USP40 TP63 DEPDC5 CFAP300 OR4E1 ERICH1 EGFL6 COL24A1 YARS2 TNRC6B SLFN13 RHEB FREY1 PRB4 SSPN OR9I1 UBAC2 SDK2 MNDA LMCD1 CFI CHKA EPX SP140 OC90 LRRC1 F11R SCUBE1 SH3RF3 FUCA2 PLEKHA6 PTPRZ1 CRNKL1 KDF1 KRT23 ASXL1 STAP1 MYH13 CR2 AGTPBP1 LRRC53 CCDC149 RCC1L MAML1 RELCH PRRC2A MYZAP ARVCF COL6A3 IGFN1 NF2 CEP70 P2RX5 BPIFB1 SYNE3 FLI1 TTC38 EPDR1 PATJ RRBP1 ZNF345 USHBP1 TMPRSS2 VGLL4 CCDC81 SETD4 EGFLAM GIMAP2 HECTD4 ABCA9 UNC13A MYO10 CDA C7orf57 C19orf44 FAF1 UTRN PRDM15 FAM171A1 NEDD9 EXOC2 SUSD1 FLG RAD51D LRRC49 SCN5A FLNA NUDT1 ZNF699 STK10 ABCA6 KIAA0586 ETNPPL GLCE ALPP ARRDC4 SLC23A2 PAH KIAA2012 SHMT1 ADARB1 LRP2 TANC1 ESPNL GAS2L2 MANSC4 DZANK1 ZNF502 PIP5K1B ANAPC11 LAMA3 NOP53 TMPRSS6 TNN DISC1 ADGRL3 KIFC2 CNOT3 KLRD1 PGBDF GARIN2 FAM170B LHX3 DNAH9 DNAH5 ITGA10 OR1N2 OPA3 MTHFD1L TTC16 CAMK4 SHOX2 SHPRH WDR27 NINL CCDC12 STAT3 SRGAP2C RBM12 KLKB1 APPL1 NXPE2 OR13D1 LIPC GREB1L GAL3ST3 CRACDL RTN4RL2 IGHMBP2 LDLRAD1 DIP2C ACSM4 GABRR1 GORAB OTOG MYO1G PALD1 GCM2 CPAMD8 THEMIS DMRT1 TNIP1 HCRTR1 CSRNP3 SLC2A9 OR1E2 ZDHHC8 ZC3H12A GALNT7 POLE ABHD18 HEATR1 TTC39B LY9 ITGA9 OR10G3 AKAP4 SIDT2 FAM114A1 ILKAP GPR37L1 EGF GUCY2D LCNL1 CACNB4 OCA2 PLXNA2 KCNU1 TTC21B CLDN19 GRK4 PTX4 OR4Q2 ADAM2 HMCN1 DCAF1 HLA-F SCEL TRO FOXP4 PIK3R5 RETNLB ABCA2 PITPNM2 IKBKE BCKDHB INMT WDR19 WFS1 ITGB2 HAUS7 TMEM176A KLHL25 DPP6 POLH FABP9 THSD4 FAM228A ENOPH1 HAP1 KRTAP9-8 TBC1D7 PRKCD CYBA KRT80 CUL9 DSCAML1 C1orf50 HEPH AKT3 RRP12 COL6A5 C6orf118 SGPP2 GBP2 ANLN GDPD4 AKR1A1 MYPN HIVEP3 EHBP1 FAH ZNF18 COL4A2 BAIAP3 ADAM28 UMODL1 KLHDC1 ALG13 MRAP2 PLCB3 OR8S1 CACNA1G OR5M9 SPEN PEX16 OIT3 GSAP SIRT2 OR2F2 THSD7A GYPC SECISBP2 PLEKHS1 ITGB3 ATP5MF-PTCD1 CDK19 TEX52 GON4L ABCA10 SLC66A1 PFKL SPOCK1 FERMT2 CEBPG FN1 RUFY1 CLEC4F
